Gene lists read by software from the paper's tables and supplementary files (Rummagene). Names were converted to human gene symbols, whatever the organism studied; row order is not kept.

Genes (5): SLC17A5, SLC17A6, SLC17A9, SLC18A2, SLC32A1
Column: phy2-2-e12034.nxml--Transporters
Caption: of VGLUT2 was 620 μmol/L while that for VNUT was 4.1 μmol/L (Fig. 5A, **Table 2**)  Inhibitory potency of glyoxylate and acetoacetate toward vesicular neurotransmitter transportersGlyoxylateVNUTVGLUT2VEATVMAT2VGATVAChT

Paper: PMC4208647
